Paper: PMC8798976
Gene lists read by software from the paper's tables and supplementary files (Rummagene). Names were converted to human gene symbols, whatever the organism studied; row order is not kept.

Column: tcr-08-05-1904.nxml--Proteomics_features
Caption: proteomics score was built using the Cox regression model, and all coefficients were presented (**Table 2**)  Characteristics of 15 proteomics features and their coefficients in prediction of overall survivalADAR1ARID1ABRCA2CD274CTLA4E2F1EZH2LCN2aMACC1Nrf2PARP1PD1Ret_pY905α-cateninEIF4G1
Genes (10): EIF4G1, PARP1, ARID1A, CTLA4, E2F1, CD274, BRCA2, MACC1, ADAR, EZH2
